Paper: PMC8488339
Source: Rummagene, which extracts columns of genes from supplementary tables. Genes are given as human symbols even where the study used another organism, and not in the table's order.

Column: DataSheet_1.docx-0-Gene
Caption: The workflow of this study was shown in **Figure S1**  Click here for additional data file
Genes (23): ALKBH5 FMR1 FTO HNRNPA2B1 HNRNPC IGFBP1 IGFBP2 IGFBP3 LRPPRC METTL14 METTL16 METTL3 RBM15 RBM15B RBMX VIRMA WTAP YTHDC1 YTHDC2 YTHDF1 YTHDF2 YTHDF3 ZC3H13
